Paper: PMC8938861 (part 1 of 4)
Source: Rummagene, which extracts columns of genes from supplementary tables. Genes are given as human symbols even where the study used another organism, and not in the table's order.

Column: mmc7.xlsx-TableS16-Unnamed_1
Genes (101): IL1RAP, HLA-F, WIPI2, MAP2K3, RPS6KA3, VPS4B, NSUN4, SEC61A2, RPTOR, PSMB9, ADCY8, NUMA1, PPT2, FDFT1, PEX14, SMPD1, DYNC2I1, GNAS, GDAP1, NOS2, ITGB2, SGTA, MYH14, SDCCAG8, VIM, HLA-DQB1, HLA-DOA, TXNIP, RBM22, TPTE, PTGDR, ACTG1, ENPP7, COPB1, GAP43, GUCY2C, TRIM33, FBXL18, DMC1, GALNT2, CHMP2B, IL10RB, ADCY2, ATG4D, DDHD2, HLA-B, HADHA, HLA-C, VHL, INPP5D, RALA, RUFY1, EEF1A1, HLA-DRB1, NPHP4, SDCBP, PRKCZ, HLA-DQA1, YBX1, TUBA8, FGF17, SNRNP70, PRKAG2, KIF2A, AHCYL1, RPL23, DUSP5, PRKCQ, SYCE1, ENO1, PRKAR1B, PLA2G4C, PPP2R2D, TUBAL3, RIN3, IRAK2, CUL3, GINS2, SNRPN, DAB2IP, SLC44A3, GNG8, F11R, BARD1, MED28, WDR36, UBE2V2, PLD1, TUBB2A, HLA-DPA1, CBR1, RASA3, TEX12, JAK1, ALDH3A2, PIAS4, CLASP2, ANKLE2, IL6, BICD2, CDK11B

Column: mmc9.xlsx-Table_S7_DEG_w6w0-Unnamed_29
Genes (2326): SLC46A3, NABP1, PLD6, ZNF211, API5, IFT54, VRK1, HECTD4, KLHDC8B, SLC19A1, HBG2, CBFB, LMF2, CHST15, PQBP1, CST7, SORBS1, TRAPPC6A, USE1, EPHX2, MKRN1, ZEB2, BBOF1, TMEM204, TLR2, CD8B, EIF2B1, CLC, MXI1, MRPS30, KLHL28, ATP6V0A1, METTL2A, AARSD1, DAXX, CASP8AP2, TMEM267, FBXO41, FBXO7, TDP1, DNAJC6, DNAJC14, DENND4A, RPL34, ADCY4, PLSCR3, SNX29, APOBEC3G, TRPS1, UBA7, FGFBP2, TMEM101, NDUFS3, CKS1B, POLR2B, PRRT4, ZRANB1, TAF1B, THYN1, CCT4, NFIA, ARG1, AIG1, CD5, RNF157, MICOS13, ARSK, CLBA1, ENOPH1, DMKN, TMCC2, NUDCD2, TFE3, HTATSF1, PWP1, EEF1A2, RPS28, DCUN1D1, BCAP31, L1CAM, TRMT5, TRIM17, DNAAF9, SAYSD1, AIP, PPP3R1, MELTF, SLC45A3, HECTD2, COL6A3, DTD2, DLEC1, NMRAL1, NHEJ1, DAP3, SLC35D4, AMIGO1, RBM38, CTSF, DALRD3, RANGRF, BSPRY, PPT2, PLEKHF1, RPS19, ZNF513, ZBTB3, ATP5PO, DAP, PSIP1, IKZF4, LSM2, FANCI, REEP4, PDCD11, PDLIM7, PKN2, TBL1X, PRPF31, NDUFA12, MRPL17, TMEM178B, VCF1, SLC22A15, CCDC107, STK26, HSPA1L, TOMM22, PPP1R2, NDUFV1, TOMM40L, SLC24A4, ALDH7A1, NCOA2, VGLL4, MRPS27, GPATCH11, GLRX3, PLAAT4, USP6NL, SCAP, RPL14, MACC1, ESYT1, YJEFN3, TNXB, DDX46, CNP, SBF1, REX1BD, PGS1, DPY30, SLC48A1, RNF24, BFSP1, THAP1, STIMATE, SH3BP2, LRRC47, TDP2, SIK3, SPATA6L, RIPOR2, KIF2A, FAABTP, CPTP, GIPC3, FDXACB1, TRAF2, MCM5, NTRK1, MTMR10, FLACC1, IL12RB1, NUMBL, GTF2H3, PPFIA3, MZT1, PPP4R4, APC, RANBP1, HBM, BNIP3, TRIR, COX6C, ZNF48, HS3ST3B1, LRRC28, LOXHD1, QTGAL, TPR, NSMCE4A, TMEM87B, MATK, WDR36, SERPINE2, POC1B, CAMKK1, KRT1, KLF1, EPB42, DPM3, SF3B3, IL32, RRS1, HDGF, NOB1, SDAD1, RPSA, MPZ, DNM1, IFT38, SLC30A4, SNX12, ELP3, TMEM191C, MAP2K3, TAF9B, CTR9, FAH, TRIP10, BRCC3, POLD2, CSTF1, MTRF1, PEX16, WDR1, TCTN2, IQSEC2, HERC6, MOCS2, SP2, AGFG1, CACNB3, ALDH9A1, PYCR3, ZNF585A, BRSK1, RPS2, NPRL3, CNN2, DDX50, ELAC2, ITLN1, TSLIG3C, MICAL2, NOG, SEMA4C, OR2W3, SLC25A44, PRPF40B, NFE2, LGALS3BP, THAP4, ORC5, MED28, PYURF, NBEA, SLAMF6, EIF3F, INO80E, BNIP3L, UAP1L1, THEM6, TOMM5, SLC1A5, CALM1, EPB41, COL9A2, RADX, PPFIA4, EEF1B2, ADAMTS14, PRKACB, NSUN4, SPCS1, ANKRD34A, MARF1, SLC30A5, ZNF683, AATF, FLNA, CLDN12, CRIP1, GSKIP, C1orf174, DDRGK1, SNCA, APMAP, PTPRCAP, KRTCAP2, POLR2C, SCML1, MSH2, RFC5, RPL35, SENP3, ADGRG1, CUL1, SLC17A9, PSD, RNF207, RBL2, ENTPD5, PSMB10, FECH, BMI1, HORMAD1, AP2A1, RUSC2, RAPH1, MLH1, ITPA, ACTR3, MKRN2, SERGEF, HPS6, CENPB, ZNF217, SLC6A8, USB1, ASAP3, TRPV4, BAG1, SDHA, UBE2O, PUSL1, PKN3, ACOT13, TBC1D2B, PLGRKT, SLBP, MRPL58, CA13, YIPF6, SUMF2, PTPRE, HNRNPA1L3, AGO1, NCOA4, HEMGN, MARCHF3, SURF2, IL15, ATMIN, FAM131B, POMGNT1, CHCHD3, GZMM, NRSN2, FRMD8, PIN1, CUTA, ZNF425, LIN54, ENTPD1, ZNF91, TTF2, PEBP1, TTC22, SPAST, GADD45GIP1, PLAGL1, MYBBP1A, HPS1, SLC44A2, TMEM255B, GABARAPL2, TIPRL, ARHGAP26, ARHGEF25, SEPTIN1, DIXDC1, MRC2, RSAD1, SYNGR3, IPO7, SBF2, VPS26B, SEMA3A, C9orf72, ORMDL2, ZNF428, PDCD2L, KCNC3, LIF, SARNP, CELSR3, FGD6, RPS7, EIF1AY, SLC66A2, USP20, ATP7A, IRF2BP1, CCT2, MRM1, ATE1, C9orf40, MIF, THSD7A, TENT5C, DGCR6L, BPGM, NDUFB11, HRH2, FCF1, GPR146, RASSF7, PRKAR1B, TBCC, SOCS2, DOCK11, NUAK1, PSMD9, STAU1, GOLGA6L4, PTGER3, ING4, TNFAIP1, ARHGEF12, SFXN5, USP32, LSM7, ZSWIM4, PDCD7, PRPS1, CTNND1, CEP170, EDARADD, ATXN3, RAB44, ACTR1B, UFC1, POC1A, ABHD14A, ETV6, PRR13, RPS5, CAPN14, DEMA1, RBBP9, EIF4EBP3, ATP11A, TSTD1, METTL17, STIL, ADSS2, NTNG2, USP19, TMX2, RUMY1, MAGIX, ZAP70, DNAJA4, PCYOX1, IQCK, DNAJC1, WDR46, CDC42BPA, ALG1, PRDM11, PTRHD1, LPP, AMPD3, STOML1, TBC1D22B, RRP1B, CHPT1, SRPRB, OXCT2, C2orf92, C2orf76, NECTIN2, NUDC, DCXR, LCP2, STAT5B, CDH24, SNAPC5, CARMIL2, TARBP2, EMC1, ASIC3, RBM10, SSTR3, TGFA, SMG7, AURKAIP1, ITGA6, DENR, CCT3, CUX1, MCEE, GALM, ZNF792, HAGH, GTF2E2, DFFA, UQCC5, ARHGEF37, SGCE, CLEC1A, RABL2B, KAT14, RNF220, SIAH2, BORCS5, SPEG, TYSND1, TRPV2, ITSN1, CRLS1, BOP1, CENPT, PHB1, SAE1, HP1BP3, ANKDD1A, NOC2L, SLC38A12, CCDC88A, EIF3G, PEAR1, CLEC7A, FIP1L1, TMEM134, SNRPD2, R3HDM4, BLVRB, NDUFA7, ATP6V1E2, NLGN2, CLN8, ATOSB, PCBP2, RABEPK, RPL6, MRPL48, COA6, DNMT3B, AGA, EVA1C, PIGK, SLAIN1, AGAP2, CENPX, TIGD5, PDZD11, COL11A2, GYPB, UNC13B, ABHD14B, SKA2, TBC1D20, RPL41, PTPRS, RBPJ, TBL3, SV2A, P2RX1, MPO, KCND1, COA1, TBC1D8, THEM4, GCDH, MYORG, SERPINF1, FNTA, ACADSB, DYNLRB1, TMEM140, MIEF2, MPP2, LYAR, ACTN4, KANK2, TRIM3, SIT1, ACOT11, SNRPN, MICU2, COQ10A, PLPPR2, NFATC3, KYAT3, NOLC1, NPAT, NUDT4, TMEM43, MCTS2, SRGAP2, ACD, PEX1, WIPI1, FRMD4A, INPPL1, SLC16A11, CYFIP2, UBASH3A, F12, KCNE1, PLPP5, RAD23A, DNAI4, SPATS2, ARL6IP5, NBPF20, PTGDS, KCNQ1, POLH, HOXA1, ATRAID, MTURN, S1PR3, RITA1, SMAD6, CDON, PLVAP, CLEC12B, CMBL, PPFIBP1, TRAK1, SESN3, HPF1, TBC1D31, MRPL45, RCAN3, CEP295NL, IMP3, TSPAN5, CCDC167, ZNF7, RPS27L, TRMT2B, WNT10B, SSBP4, ACTL6A, ZNF438, EIF3E, APOBEC3C, CEACAM19, PHAF1, PPP2R1A, APEX1, MARS2, ADGRD1, MMP28, SARS1, TMEM222, VPS51, ZMPSTE24, TRMT112, CARNMT1, PCID2, YWHAB, GCLC, RUFY4, EBNA1BP2, FNDC11, RBM47, CMTM4, RPS15A, TMEM50A, LGALS12, ATF7, TSEN54, ANKZF1, FKBP1B, KPNA1, BBLN, SMIM1, RPN2, MFSD6L, TRAPPC2L, C4A, NKD1, BAIAP2L1, ADAMTS13, ATP6V0E1, RSBN1L, CNPY2, LZTS3, ACVR1C, ZBTB49, NEDD4L, TGFBR3, NOL3, PAXX, OGFOD2, RPL22, PDCD5, GPAA1, RPL4, INIP, AIFM1, SMARCAD1, NDUFS8, RIN3, MAN2B2, COX14, MRFAP1L2, ZNF385A, RXYLT1, SNRPE, DNAJC9, CTSG, DUT, DSC1, DSTN, GEMIN4, USP12, GOLGA7, SSR2, MAP4K5, MDH1, GMCL1, GAL3ST4, UBB, SPTB, MCRIP1, GRB10, NIP7, SETDB2, SPOUT1, ABCG2, HNRNPA2B1, SUV39H1, HSPBAP1, EIF1B, GPR35, PMS2, SLC16A14, MCM3, SRGAP3, SPSB2, INTS10, MGA, NUP160, CISD2, ATM, TPM1, ARL6IP6, THAP3, LRRC14, DCAF12, RGMB, RAN, RPS29, KEL, AMMECR1, GUK1, SLC2A4RG, PLEKHA7, H1-0, SAXO4, DPCD, LYPD2, CFAP184, SAMD3, TIMD4, CLMN, MED12L, VDAC3, ADAMTS6, CPA3, WDR54, THOC6, TRIM38, DPH7, TMED6, ASAP1, CD7, DOCK3, LARS1, RIOX2, SMIM5, ARG2, XPO7, RABIF, THAP11, HOMER1, INTS15, PPID, SLC36A1, REEP6, SRGAP2B, HBD, RILPL1, RPS6KB2, ABHD15, USP1, FBXO5, MRPS33, RIPOR1, TLE5, SNU13, TRIM58, ITGA1, SLC14A1, FNIP2, DIS3L, DDT, AAGAB, ZNF592, PLEK2, TXNL4A, CLEC1B, LIPE, CYP20A1, TMEM109, NDST1, PNPLA4, DDHD1, ATP6V0E2, GTF2IRD2B, STRN3, HENMT1, MRPL30, CORO6, ROMO1, PRPF18, BAZ2B, SNTA1, ESYT2, LIME1, UGCG, ZBED6, PLCG2, SIAH1, GTPBP10, RNF167, COX7A2, ATP6V0C, F2R, APEH, PBRM1, GLIS3, HAPLN3, TUBB2A, FANCD2, KIAA0586, CNOT7, CDC25B, GYPA, RPUSD1, KAT2B, RDH11, MED13L, TRAK2, PBX3, LIMK2, PRORP, PLRG1, CAMK2N1, KSR1, WDFY2, CCT7, CDC123, UFSP2, NCALD, ADSL, CD320, RPL39, PRLR, BKGD, TMEM87A, GARNL3, SLC39A10, RBM4B, CCDC159, TBC1D30, PTPRF, MYO1D, SLC9B2, NIPSNAP1, ELF3, TRA2B, ZFHX2, PRMT2IP, EMC6, STX8, CD2, CSF3R, EPHA2, ACY1, PRKDC, TAB3, ATPAF2, IPO5, ITIH4, UBTF, TMEM163, FAM221A, BCORL1, CR1L, MAFG, SP4, MARK3, RMND1, UBE2H, PPP2R5D, GUCD1, ITGB7, WWC3, P2RY2, RTN4R, APRT, NLRP7, HSPE1, MRPL49, ZBTB38, TCEAL9, AKAP6, SLC16A5, AQP3, SYNGAP1, PITPNC1, CMIP, TTYH3, LTBP2, GALNS, GTF2H1, MRPL19, AGFG2, RBBP4, GABPB2, MAGI3, XRCC6, REXO4, CITED2, PARVG, BTBD2, ZNF569, ZMIZ1, CCDC91, PGAM5, PHLPP1, HSPA2, COL7A1, ARIH2, RBBP5, XTBD1, ZNF516, UBE2B, ZNF23, JADE2, SELENOH, NDUFB7, TSFM, CORO1A, DDX28, PARN, KGD4, ACAP1, RCOR1, ADPGK, CNOT10, YEATS4, COG4, CDK4, CEBPZOS, UTP18, MDFIC, ACER3, NKG7, ZNF583, STARD7, IRGQ, AKAP12, NRDE2, MANBAL, ZNF746, CECR2, PANK1, IPCEF1, CDK20, HMGN2, TAL1, BAZ1B, MBD6, SPOCK1, XKR6, PRADC1, NKIRAS2, CCDC34, NHSL3, AGMAT, PRPSAP1, C6orf163, SCN1B, C19orf12, P2RX4, RPL30, RPUSD2, TMBIM6, SKIL, C15orf62, DENND3, MYL12A, FAM76A, UBAP1, ACTR8, WRAP53, TCL1A, C2CD2, MLST8, TMEM203, TBC1D2, ZNF446, PCDHGB5, LY6G5B, SNRPD1, MRPS12, NDUFB2, C2orf42, ELP1, FAM220A, NHP2, PRKAG2, CCL4, TASOR, USP49, DST, TRIM4, AMOTL1, SPTLC3, NLRP3, SAP30L, KIAA2013, RETREG3, AACS, RSBN1, VAV2, HDC, MACROH2A2, NELFCD, SRGAP1, EHMT2, DENND1A, ARLN, ALPK3, WDR83, NFYA, CYB561, HIKESHI, PLEKHJ1, ARV1, LETM1, SLX9, FLYWCH2, STXBP5, TRUB2, ZMAT5, MACROH2A1, CCIN, TCP11L2, FSBP, FSD1, DUSP28, PPP1R13L, TECR, OSTF1, SLC49A4, FAM3A, STMP1, NOP14, DPH5, RPA4, THEMIS, ALG3, SEPHS1, PLA2G15, CHTF18, RPS6KA1, RDH10, BIRC2, POLR2L, PDS5A, MRPL38, RPS21, PDF, HMCES, PLXNA2, ESPN, USO1, SNRPD3, GIPC1, PRAM1, OMA1, LIN9, SEC31B, CAB39L, SESTD1, HCST, UBR2, STRADB, MAST4, TEX264, ZNF623, SLC4A1, CCDC136, RSL1D1, HDDC2, KLHL7, ZCCHC7, KCNQ5, C1R, ZNF737, FARP2, RPL13, SFT2D3, ODAD4, ZNF75D, KIF22, REST, BRMS1, RAPGEF2, CFAP36, RRP9, MPI, DNAJB4, FKBP3, RWDD2B, TANC2, SLC66A3, MGAT4B, CD247, ST3GAL5, TESK1, ST6GALNAC4, FHL2, IFIT1B, SLC9A3, NUDCD1, BIN2, NR2C2AP, PFKFB4, PHOSPHO1, GRINA, SMARCC1, MPP1, CLEC4C, SF3A3, SPRING1, ZNF821, ATP5MC1, FOXO3, LBHD1, SRRD, DDX60, GMPR, ABCC6, MEAF6, IARS1, PITRM1, FCRL6, ATP8B2, ALG5, FAM184A, JADE1, ZNF568, STX1B, KCNC4, HERPUD2, SSNA1, PCGF6, JAK1, SRSF4, TNFRSF9, FDPS, ARHGAP23, CCNQ, SCAMP3, DNAL1, KTI12, PROX2, PWWP2A, RASGRP2, TAOK2, ITGB1BP1, CDK2AP2, CYB5R3, IFITM10, MTO1, ANKRD31, KREMEN1, DOLK, CDAN1, ATP8B4, KIF5A, L3MBTL2, TAF6, WDR26, U2AF2, FRRS1, FNBP1, PUF60, TTC9, ETS1, PLXNB1, TP53I11, DNAAF5, ATP5IF1, RAB11FIP1, C11orf98, IARS2, TNFAIP2, MBD5, DOCK6, RPS6KL1, ZNF552, EXOC2, SLC4A4, PDE8A, TRIM8, MRFAP1L1, COG2, FAT1, DCHS1, LDHB, ICAM5, PEG10, EPOR, ADH5, NMT2, SMIM24, GOLGA5, SMOX, RCOR3, H2AC15, LMAN2, YWHAQ, BTN3A3, GNMT, HOMER3, CD3D, L3MBTL1, PEX10, TET2, SGF29, PCDHGB7, KCNMB1, TMEM179B, DDX1, FCMR, SLC9A5, SLC25A39, ERG, XRCC5, GPS1, PDZK1IP1, PSME4, METAP1, PNMA1, GNA12, ZNF697, CD3G, SIGMAR1, RNF113A, ARHGAP30, RINL, TPM2, ARHGAP32, CASTOR2, PIAS3, ZFYVE1, WDR5, RTL5, PSMC5, ASCC2, EIF2AK1, MIER2, ZNF582, EXOSC1, DNLZ, PABPC1L, GIPR, CD3E, MAP2, HIRIP3, NELFB, MTMR12, LENG1, XYLT2, FLAD1, DRC9, UQCC3, TMEM14A, SNRNP40, TLCD4, BIN1, MBLAC2, MICALL2, SPI1, DMXL2, ACTR6, LY9, NHERF1, ZFP92, HEATR5B, OSBP2, ITGA4, R3HCC1, KBTBD6, STK4, MRPL34, BCL2L2, NCOR2, ORM1, SVIP, STRADA, ZNF599, MEI1, TOP2B, SRC, MAD2L1, ANKRD13B, CTNNAL1, XK, NCR3LG1, EIF3K, ZNF837, CDIP1, PSMD13, AGL, FKBP14, ZC3H14, SELENOF, P2RY14, FAU, HSPBP1, SELPLG, SH3YL1, FASTKD4, ADD3, ISCA1, PARG, TTC28, POLE3, ZNF571, RTL6, TONSL, SIGLEC16, RPS3, FBF1, COX20, VKORC1, PIH1D1, AKT1S1, ENDOG, TRO, SIPA1L1, ALAS2, USP28, PRIM1, PLCB1, CARM1, DOK2, IMPDH2, NAA20, NME3, SLC6A19, GPSM3, AP1M1, ZNF71, RNF10, FANCF, AKTIP, ABRACL, TWF2, LIMA1, MMS19, SAMD12, MARCHF8, ITGB1, PLCD1, ARHGAP8, SNPH, TMEM63B, CTSW, HAUS7, POLL, ANP32B, GANAB, ZNF70, B3GAT3, MDN1, DPM2, TLE4, HSD17B8, PRMT1, CD48, RILP, BTBD6, AXIN1, MKS1, MCRS1, LRRC51, SMARCA5, QSER1, CRPPA, PDE6D, CPEB4, CDK2, FBXW5, GLRX5, PITHD1, BAHD1, PINK1, SEPTIN9, CNTNAP1, SLFN14, LMLN, PCSK1N, NUDT16L1, PTPRA, SLC27A1, MCMBP, ACOT7, DYRK3, RPA2, PODXL2, FRMD4B, SLC9A6, ZNHIT2, HTRA2, HBA2, USP35, NDUFB8, YBX3, IKZF1, DNAJC19, FHDC1, TMX1, TRIM65, SOX12, EFNA5, NPRL2, SLC67A2, B4GALNT4, C1orf115, DOK3, ADIPOR1, ADRB2, RELT, CFAP298, FBXL17, HDAC1, GSS, SAMM50, FTSJ1, RGS14, MEA1, TET3, SPN, RACGAP1, ACSL5, WNT7A, INTS8, MIPEP, KDM7A, PEX14, SLC11A1, SPON1, MOB2, SERINC2, ZNF665, RPS14, TCTN3, EVI5, UBL3, EGLN1, CDKN2AIP, PRF1, DNASE1L3, NMNAT3, NSUN3, DOC2B, FZD5, EBP, DNAJB2, NRXN3, RAD54B, COL27A1, HYPK, CA8, FCER2, SCAMP1, LRMDA, SUCLG1, TBC1D10C, MAGEE1, MRPL54, MAD1L1, MRPL43, COG8, NAALADL1, SCP2, SMKR1, ZNF324B, ADAT2, GALNT5, POLR2G, ANAPC11, ZKSCAN1, PIM1, GZMH, KLC3, EXOSC6, NSA2, RER1, ZNG1C, SLC25A29, TLCD4-RWDD3, MYL6B, KIFBP, C19orf53, TCF7L2, SELENOW, CNTLN, ATP5MK, NAXE, FAM234B, SLCO3A1, NECAP2, CUL4B, LYL1, CHKA, KCNH2, STIP1, VSIG1, NIF3L1, NATD1, TOP1, HEBP1, IFT70B, RGS6, HDX, MBOAT2, NOP53, HKDC1, RPS6, RPS3A, SUN2, SPRY3, KLLN, CEP250, CCDC9B, PIP4K2C, SRFBP1, C15orf61, ST6GAL1, VENTX, EDC4, NCKAP5L, HACL1, PEX3, RPS18, UBE2E2, LINS1, DPF2, ATP5F1A, RASGRP1, GTF2H5, PSMF1, DGKG, PHLDB1, DNMBP, SUCLG2, FAM219B, ORC3, HIF1A, ANXA6, DPH2, PEAK1, JARID2, PAFAH1B3, ZNF662, RIMS3, FXYD7, ZFAND3, TMCO4, NUMB, FURIN, TRANK1, FOXO4, DAGLB, TMEM18, NOD2, PIGW, CA5B, MPIG6B, ELP5, SPON2, LIPT2, PCYT2, ASCL2, CLCN6, CHMP4A, RAPGEF3, SLC1A7, CCDC32, RPL32, SACS, PPM1N, DCAF6, TMEM129, ARMCX3, SOX13, ISYNA1, DRAP1, CDPF1, KCNT1, VPS37C, PARP16, MORC2, SPSB3, POLRMT, TMEM86B, TMEM35B, CDC34, PTPN4, MYO1C, UPF3A, MYH10, C1orf116, NFIX, KLRK1, AP4E1, MRPL41, DDHD2, CMKLR1, SLC23A2, ACLY, SLC16A3, CD52, TLN2, ALKBH7, MROH7, CAMLG, CACYBP, FAM151B, ITPRIPL1, URB2, PNP, PBX1, CLPP, URI1, GLT8D1, RHCE, NOTCH2NLA, RPP40, MVK, GLUL, SPTA1, LBR, SLC25A14, HARS1, PLEKHG2, GSDMD, DRC2, PDE1B, TMEM254, RPL7A, BMF, SELENON, DLG4, TIMM50, SOX6, EFCAB14, RALGAPA2, MTHFR, FAXDC2, HEPACAM2, UNC119B, OCRL, SMIM10L1, SKIC3, MUS81, BOLA2B, TGM2, RRP36, LEO1, ZNF74, SRGAP2C, BRD3OS, MAPRE3, POGLUT3, CA2, MFSD2B, PRR5L, STUB1, JMJD4, NOSIP, FBXL14, CEP76, PLAGL2, CC2D2B, HLTF, RPS20, SGSH, NRGN, SYNE2, AVEN, THOP1, CHIT1, IFITM1, SYTL1, TNS1, TBX21, SLC10A3, GCSAML, SMC2, CD6, BRF2, ZBTB47, MIB1, CD27, GMPS, RNF11, PARP1, TMEM86A, LGALS3, GBGT1, LLGL1, CCR3, TYW2, PHEX, RECQL, E2F2, RPIA, ZFTA, NDUFAF4, BCO2, MIMS2, YPEL3, MGAT4A, MRPL55, TMEM248, VILL, FER, GTF3C1, CHRNB1, ASPH, USP5, SLC4A5, RPL27, GZMA, SPRED3, ATL3, UBXN6, PRPF6, WDR17, LDLRAD4, CLTCL1, RCVRN, MTMR3, BLOC1S4, NAP1L3, THAP7, NR6A1, ZBTB32, NT5C, IL27RA, VMA21, DSN1, KBTBD4, FAM174C, OGFOD1, TRAPPC8, GLOD4, USP15, PNKD, ATN1, RCC1L, HBA1, BRD8, EEF1D, SBNO1, POFUT4, RPS27, TFDP1, MAF, AZU1, PGAP1, MED11, ANK1, PPP2R5A, EFL1, GPCPD1, VMP1, RUVBL1, BCL2L2-PABPN1, C12orf75, NEURL4, PHKA1, UTP14A, SLC25A37, ERFE, PPM1A, RAB2B, DIMT1, SLC52A2, HSDL1, AIMP2, DLL1, CCNG1, ANKRD54, ANKLE1, EXT2, PPIH, GSPT1, ZC3H10, MRPS26, GCNT2, TMOD3, LLGL2, SLC12A6, TMCO1, ING2, NDC1, NT5DC1, CARD11, C1QBP, DYNC1LI2, PIBF1, ANAPC1, EZH2, PBXIP1, DRC10, RNF20, EBPL, CLDN7, FTSJ3, TTC27, PPCS, KATNB1, AKR7A2, KLHDC3, NOL6, EXOC7, IL2RG, RPL3, TRUB1, RNASEH2C, PPARGC1B, HAX1, SSR4, IL5RA, ABT1, TLE3, LRRFIP2, DEXI, KIAA1143, RUFY3, ALPK1, NUP205, FAM91A1, PPP1R7, RHAG, ADCK2, DMTN, BSG, ERCC6L2, MAOA, LONRF3, HAUS5, TNNT3, CAVIN1, TMEM50B, GRSF1, HMGN4, SLFN5, VMA22, ANKRD6, SPIN2B, MYO19, DDX18, ZNF574, TSR3, TMPO, DNA2, C5orf63, MYL4, JAZF1, FNIP1, RAC2, MAGT1, CERT1, PRRT2, SRBD1, OSTM1, CCL5, IGFBP3, SLC39A8, BRD4, GSTK1, DONSON, MBNL3, TARS3, GPSM1, TRIM35, S1PR4, UQCC4, LAS1L, NDUFB1, CDNF, NUDT9, IFNAR2, CPNE8, DISC1, NT5E, FXYD2, DCTPP1, TRPM6, SLC22A4, TFRC, PEX19, NBPF10, ZSWIM6, GATA1, TTC39C, MPHOSPH8, PVRIG, HSF4, ANKRD9, ATP7B, BBS2, SHISA5, METTL26, NOP56, PGM2L1, NSMCE1, ZNF527, TANGO2, PFKM, TSPAN13, SLC6A9, UBR7, PCBD1, DHRS7, DIAPH2, SUMO4, STRC, SNX13, B4GAT1, LCK, CAPS2, NXT2, ZBTB26, ALDOC, RANBP10, ANXA3, EEF1G, POGLUT1, YPEL4, LAT, ZNHIT3, GPN1, CDK18, ARMC6, RASSF1, ZNF831, ERI3, SET, GOLPH3, RASAL3, PPP3CC, CPSF2, GLG1, EPN1, SNRPB, BEGAIN, FSIP2, DENND6B, MATCAP1, FKBP8, SMARCD3, NDUFAB1, ARHGEF18, TNIP2, PPM1G, POLR3GL, NBPF14, PTGDR2, PRSS23, SELENBP1, EPRS1, SLC25A20, NCAPD3, BCL6, RBBP7, RAP1GAP, NIPAL3, SLC25A13, NUMA1, HBQ1, ARMC10, MAML3, PRMT2, HRH4, CDC26, VWCE, KLHL36, TPST2, WASHC3, TESC, UXT, ZNF585B, CFAP97, SMTN, BCL2L1, TOMM7, IGF2BP2, ACHE, BATF, BCL7A, SUPT16H, GYPC, SLC11A2, ZCWPW1, LRRC75A, WRNIP1, LMNB2, RESF1, TUFM, ST6GALNAC1, GPATCH1, ELP6, TEC, KHDC1, CXXC1, SLC26A11, TP53RK, ADD2, GIMAP2, EXTL2, GLB1L2, PEX5, LAMP5, CMPK1, BRWD3, PFN1, HACD3, CYSTM1, RAD51C, ZNF346, IMP4, IQGAP3, MDM4, GTF3C6, DVL2, TNS2, BOLA1, TPCN2, NOP16, VPS16, ACVR1B, CUEDC1, FLT3LG, BCL2L15, GSE1, METTL25, EDF1, NCK1, PLEKHH2, ANAPC16, COL1A1, SNX6, CYB561D2, SSRP1, RUNDC3A, UIMC1, SAMTOR, HMOX2, LIG1, MYCT1, GAS2L3, PRRC1, ICAM3, STARD9, TRMT1, GPA33, ATOX1, HIBADH, TRIM28, RAPSN, TRIM10, STXBP1, TSHZ1, PDCD2, STON1, ZMYM2, DENND4C, BTN2A2, HMGN1, MTA2, ILDR2, FGFBP3, PDCL3, PPP1CA, TBCB, ERC1, DEAF1, LAX1, NAIF1, CMTM8, PLEKHA6, ITGAL, DLAT, ZNF880, USP37, KIAA1958, DBP, KLHL5, HSPA8, MSH6, RXRA, PTGFRN, PRMT6, ARL2BP, HBG1, MRPL57, DNAAF2, RAB3IL1, CSTF2T, MRPL24, ULK1, EIF2S1, PHF21A, ABCC4, SSB, RNF214, HLA-F, CYP4F12, EXOSC5, VPS72, LRRK1, WASF2, PRKACA, MYO15A, CIAO1, LTB, AXIN2, AGO2, TOX2, HSPD1, RNF123, GRAMD1B, GLE1, BUB3, IL33R, ZFP69B, TANK, MCOLN1, ZFP36L1, ATXN10, ZFP69, STN1, CENPS, FASTK, MROH6, PDHB, YOD1, RIOX1, SCRN2, GNRH1, DCP1B, MRPS34, USP54, PLPBP, ADI1, BCL7C, ANKRD16, UBE2L3, RAB37, METTL22, PIP4K2B, PIAS4, UNG, RAD9A, HBB, PIP5K1B, IFI27L1, SPECC1, WNK1, DOCK5, CLIC2, NUBP2, LRPPRC, SLAIN2, SLC12A3, PTRH1, SYNJ1, CNOT1, GP1BA, C11orf68, ID3, TMOD1, SPTAN1, C12orf57, HMBS, NLRC3, MRPS31, FBL, TOB2, PSMC4, GABBR1, ERV3-1, THUMPD1, DUS1L, YIPF1, SIGIRR, DAG1, GTF3C5, WNT2B, NCR3, UGP2, SETD3, NDUFC2, CORO7-PAM16, PTK2B, RIOK3, PIK3CB, TMEM209, PAFAH2, TAB2, STYX, HRAS, RAB29, ZNF626, DGKQ, FNDC3B, PRIMPOL, LAGE3, VRK3, DDX23, GNPAT, NDUFB6, MRPL4, H2AC25, CRLF3, ENTR1, SHISA4, BANF1, NSDHL, NSUN5, FGFR2, ZMYND11, SWT1, GOT2, TMED10, MTOR, ADAMTS4, SEC14L1, CZIB, EFCAB12, TIMM29, TMPPE, UBA2, DPP3, PTCD3, MCAM, ADSS1, DRG1, JMJD8, CTCF, SLC29A1, EID2, MAMLD1, TLE2, SHFL, VPS33A, TINCR, CNOT11, OXCT1, RREB1, DCTD, DNMT1, METTL5, EIPR1, DTNA, LBH, CA1, SIRT5, GCAT, BMS1, TBCCD1, RNF182, PBDC1, MRPL11, S1PR5, ZFAND2B, CTIF, RHNO1, TMTC2, HINT1, MAGED1, MCUB, KIF5C, NLE1, COMMD6, ZNF169, PELP1, AHSP, AHSA1, PDXK, WIPI2, CYB561D1, IPO4, PAF1, ARHGEF3, IGFLR1, RPS4X, DNAJC16, PPHLN1, ALKBH3, ACAT2, FOXP4, RBL1, FCRLB, BTBD19, RBMS2, ALDH18A1
